Paper: PMC13722004
Source: Rummagene, which extracts columns of genes from supplementary tables. Genes are given as human symbols even where the study used another organism, and not in the table's order.

Column: 1414-431X-bjmbr-59-e15313-suppl.pdf-0-Tag
Genes (50): ASPM, BIRC5, CCL11, CD36, CDC25C, CNTNAP2, COL10A1, COL11A1, COMP, CST1, CST2, CST4, EPYC, GJB2, GRM4, H2AC13, HJURP, HOXB13, IBSP, IQGAP3, KCNIP2, KIF14, KIF18B, KIF4A, LRRC15, MELK, MMP1, MMP11, MMP13, MS4A15, MYBL2, NEK2, NKAIN1, NUF2, PBK, PITX1, PKMYT1, PLAC1, PLPP4, RRM2, S100P, SFRP1, SLC24A2, TIMP4, TNNT1, TOP2A, TROAP, UBE2C, UHRF1, WIF1

Column: 1414-431X-bjmbr-59-e15313-suppl.pdf-1-Gene_Symbol
Genes (30): ACO1, ACSL1, ACSL4, ADIPOQ, AKR1C1, ANO6, CAV1, CDO1, CREB5, CYGB, CYP2U1, DDR2, DPYD, EGR1, ENPP2, EPAS1, FABP4, GABARAPL1, LIFR, MMD, MOCS1, PDK4, PPARGC1B, PTGIS, RBMS1, SCARA5, SNCA, TLR4, YAP1, ZEB1
